Paper: PMC13613726
Source: Rummagene, which extracts columns of genes from supplementary tables. Genes are given as human symbols even where the study used another organism, and not in the table's order.

Column: v1.xml--Gene
Genes (7): CDKN2A, GAPDH, IL6, MAP1LC3A, MMP13, PINK1, TP53
